Gene lists read by software from the paper's tables and supplementary files (Rummagene). Names were converted to human gene symbols, whatever the organism studied; row order is not kept.

Genes (15): ADAMTS3, ARHGAP5, AXDND1, CA9, DNMT3L, HAS3, KCTD1, MPP2, PLXNA3, PTPN11, RPAP1, RYR3, SIK3, TAS2R5, ZNF236
Column: 41423_2023_Article_1088.nxml--GeneName
Caption: of VKH disease, we performed a WES study enrolling 25 VKH patients (average age, **1**)  The Summary of 15 de novo mutations in 25 VKH trios familiesAXDND1ADAMTS3TAS2R5CA9SIK3PTPN11ARHGAP5RYR3RPAP1HAS3MPP2KCTD1ZNF236DNMT3LPLXNA3

Paper: PMC10616125
